Source: Rummagene, which extracts columns of genes from supplementary tables. Genes are given as human symbols even where the study used another organism, and not in the table's order.

Genes (325): ABCB1 ACACA AFG3L2 AIFM1 ALDH18A1 ANXA2 AP2A1 AP2A2 AP2B1 AP2M1 ARCN1 ARL1 ASCC3 ATP1A1 ATP2A2 ATP5F1A ATP5F1C ATP5PO CAD CAND1 CAPRIN1 CAVIN1 CCAR2 CCT3 CCT4 CDH6 CDK1 CFL1 CKAP4 COLGALT1 COPA COPB1 COPG1 CTNNA1 CTPS1 CYFIP1 DAP3 DARS1 DDB1 DDOST DDX1 DDX10 DDX17 DDX21 DDX39A DDX3X DDX5 DDX56 DDX6 DEPDC7 DHX15 DHX30 DHX36 DHX37 DHX9 DNAJA1 DNAJB11 DNAJC10 DNAJC13 DRG1 DYNC1H1 ECPAS EEF1A1 EEF1A2 EEF1D EEF1G EEF2 EFTUD2 EIF2S1 EIF2S2 EIF2S3 EIF3A EIF3C EIF3E EIF3F EIF3L EIF4A1 EIF4A3 ELAVL1 EPHA2 EPPK1 EPRS1 ERC1 ETF1 FARSB FLNA FLNB GCN1 GFPT1 GLDC GLUD1 GSTP1 H1-10 H1-2 H1-3 H2BC12 H2BC13 H3-3A HADHA HDLBP HIP1R HK1 HKDC1 HNRNPA3 HNRNPC HNRNPDL HNRNPF HNRNPH1 HNRNPK HNRNPL HNRNPM HNRNPR HNRNPU HSD17B12 HSD17B2 HSPH1 IARS1 IGF2BP2 IGF2BP3 ILF2 ILF3 IMMT IMPDH2 IQGAP1 KHDRBS1 KIF2A KPNB1 LARS1 LASP1 LGALS7 LMNA LONP1 LRRC47 LRRC59 MACROH2A1 MAPK1 MATR3 MCM3 MCM4 MCM5 MCM7 ME2 MOV10 MRPL11 MRPL13 MRPL39 MRPL46 MRPS22 MRPS23 MRTO4 MSH2 MSH6 MTHFD1 MTHFD1L MTREX MYL12B MYL6 MYO1B MYO1C MYOF NACA NCKAP1 NDUFS1 NDUFS3 NDUFV2 NLRX1 NONO NOP2 NXF1 OPA1 OXNAD1 PA2G4 PABPC1 PAICS PAM16 PARP1 PCBP1 PCBP2 PDHB PFKL PFKM PHB1 PHB2 PHLDB1 PIK3C2A PKP1 PLEC PLOD3 POLR2B PRKDC PRPF19 PSMD3 PURA PYCR3 PYGB RAB13 RAB5C RACK1 RALY RARS1 RBMX RDX RFC4 RIN1 RPL10 RPL10A RPL11 RPL12 RPL13 RPL13A RPL14 RPL17 RPL18 RPL18A RPL19 RPL22 RPL23 RPL23A RPL24 RPL26 RPL27 RPL28 RPL3 RPL30 RPL31 RPL34 RPL35 RPL35A RPL36A RPL4 RPL5 RPL6 RPL7 RPL7A RPL8 RPL9 RPLP0 RPLP1 RPS10 RPS11 RPS13 RPS14 RPS15 RPS15A RPS16 RPS17 RPS19 RPS2 RPS23 RPS24 RPS25 RPS3 RPS3A RPS4X RPS4Y2 RPS5 RPS6 RPS8 RPS9 RPSA RUVBL2 S100A8 S100A9 SEC24C SERBP1 SF3B1 SF3B3 SFN SFPQ SKIC3 SLC25A1 SLC25A11 SLC25A13 SLC25A3 SLC25A5 SLC25A6 SMARCA1 SMARCA5 SMC2 SMC3 SMC4 SND1 SNRNP200 SNRPA SNRPA1 SNRPD2 SNRPD3 SNRPE SNURF SPTAN1 SPTBN1 SRP14 SRRT SRSF1 SRSF3 STIM1 SUB1 SUPT16H SYNCRIP TCP1 TFB1M TGM3 TIAL1 TLN1 TOP2B TRA2A TRIM25 TRIM28 TSR1 TTLL3 TUBA4A TUBB3 TUBB4B TUBB6 TUFM UBB UCKL1 UNC45A UPF1 UQCRC2 VDAC3 WASHC5 XRCC5 YBX3 YWHAQ
Column: mmc2.xlsx-ADP-ribosylated_interactome-Human_proteins_identifed_in_PAR_pull-downs_following_DNA_damage
Caption: aggregate picture of the ADP-ribosylated interactome. Using all 832 proteins identified in these studies (**Table S2**)  Table S2. The ADP-Ribose InteractomeSourced data used to generate the ADP-ribosylated interactomes shown in Figure 2. See Supplemental Text for criteria of data inclusion

Genes (461): ABCB10 ABCB7 ABCF1 ACAD9 ACTA1 ACTB ACTG1 ACTN1 ACTN4 ADAR AFG3L2 AGK AHNAK AIMP1 AKAP1 AKAP9 ALB ALYREF ANXA1 APOO APTX ASCC3 ATAD1 ATAD3A ATAD3B ATP1A1 ATP2A2 ATP5F1A ATP5F1B ATP5F1C ATP5F1D ATP5PB ATP5PD ATP5PO ATXN2L BAG6 BANF1 BAX BCLAF1 BCS1L BRIX1 C1QBP CALM3 CANX CAPRIN1 CC2D1A CCDC127 CCDC51 CDC5L CHAF1A CHCHD3 CHD4 CKAP4 CKAP5 CLTC COX4I1 CUX1 CYB5B CYB5R1 CYB5R3 CYC1 DAP3 DARS1 DDOST DDX1 DDX17 DDX18 DDX21 DDX27 DDX3X DDX5 DDX52 DEK DHODH DHX15 DHX30 DHX36 DHX9 DLAT DNAJC11 DNAJC9 DST ECSIT EEF1A1 EEF2 EFTUD2 EIF2S1 EIF4G1 EIF5B ELAVL1 ELAVL2 EPRS1 EZR FAM120A FAM162A FBL FKBP8 FLNA FUS FXR1 FXR2 G3BP1 G3BP2 GADD45GIP1 GK3 GNAI3 GPD2 GRWD1 H1-10 H1-2 H2AC12 H2AJ H2AX H2BC13 H2BC21 H2BC5 H3C1 H4C14 H4C3 HADHA HEATR1 HK1 HK2 HNRNPA0 HNRNPA1 HNRNPA2B1 HNRNPA3 HNRNPAB HNRNPC HNRNPDL HNRNPF HNRNPH1 HNRNPH3 HNRNPK HNRNPL HNRNPM HNRNPR HNRNPU HNRNPUL1 HNRNPUL2 HSD17B4 HSP90AA1 HSP90AB1 HSP90B1 HSPA1A HSPA1B HSPA5 HSPA8 HSPA9 HSPD1 IARS1 IGF2BP1 IGF2BP2 IGF2BP3 ILF2 ILF3 IMMT KARS1 KHSRP KIF14 KPNB1 KTN1 KYAT3 LARP1 LARS1 LAS1L LETM1 LIG3 LMNA LMNB1 LMNB2 LRPPRC LRRC59 LUC7L2 MACF1 MATR3 MAVS MCU MDC1 MFN2 MGST3 MKI67 MOV10 MPV17L2 MRPL1 MRPL11 MRPL12 MRPL13 MRPL15 MRPL18 MRPL19 MRPL22 MRPL23 MRPL24 MRPL28 MRPL3 MRPL37 MRPL38 MRPL39 MRPL4 MRPL40 MRPL43 MRPL44 MRPL46 MRPL47 MRPL48 MRPL49 MRPL9 MRPS22 MRPS28 MRS2 MRTO4 MT-CO2 MT-ND5 MTARC1 MTCH1 MTCH2 MTDH MTFP1 MTX1 MTX2 MYBBP1A MYH10 MYH9 MYL12B MYL6 MYO19 MYO1B MYO1C NDUFA10 NDUFA12 NDUFA13 NDUFA8 NDUFA9 NDUFAF1 NDUFAF4 NDUFB10 NDUFB5 NDUFB6 NDUFB8 NDUFS1 NDUFS2 NDUFS3 NDUFS4 NDUFS7 NDUFS8 NDUFV1 NDUFV2 NDUFV3 NME1 NME3 NNT NONO NOP2 NOP56 NPM1 NSUN2 NUCLEOLIN NUFIP2 NUMA1 NUP210 OCIAD1 OXA1L PABPC1 PABPC4 PARP1 PARP2 PCBP2 PCNT PDCD11 PDHA1 PDHB PGAM5 PHB1 PHB2 PKM PLEC POLRMT PPP1CC PRKDC PRPF19 PRPF8 PRRC2C PSPC1 PTBP1 PTCD3 PTRH2 PURA PWP2 RAD50 RALY RARS1 RBM14 RBM39 RBMX RDH13 RFC1 RHOT1 RHOT2 RIF1 RMDN3 RMND1 RPA1 RPA2 RPL10 RPL10A RPL11 RPL12 RPL13 RPL13A RPL14 RPL15 RPL17 RPL18 RPL18A RPL19 RPL21 RPL22 RPL23 RPL23A RPL24 RPL26L1 RPL27 RPL27A RPL3 RPL30 RPL31 RPL32 RPL35 RPL4 RPL5 RPL6 RPL7 RPL7A RPL8 RPL9 RPLP0 RPLP2 RPN1 RPN2 RPS10 RPS11 RPS13 RPS14 RPS15 RPS16 RPS17 RPS18 RPS19 RPS2 RPS20 RPS23 RPS24 RPS25 RPS3 RPS3A RPS4X RPS5 RPS6 RPS7 RPS8 RPS9 RRBP1 RSL1D1 SAMM50 SDHA SDHB SEC22B SF3A1 SF3B3 SFPQ SFXN1 SFXN4 SLC25A1 SLC25A11 SLC25A12 SLC25A13 SLC25A15 SLC25A22 SLC25A24 SLC25A3 SLC25A4 SLC25A5 SLC25A6 SMARCA4 SMARCA5 SMC1A SMC3 SNRNP200 SNRPB SPTAN1 SPTBN1 SRRM2 SRSF1 SRSF3 SRSF5 SRSF7 SRSF9 SSB SSBP1 SSR1 SSR4 SSRP1 STAU1 STOML2 SUPT16H SYNCRIP TBL3 TFAM THRAP3 TIMM17B TIMM23 TIMM50 TMEM126A TMEM65 TMEM70 TMPO TNPO1 TOMM22 TOMM40 TOMM70 TOP1 TOP2A TOP2B TOR1AIP1 TPM1 TRA2B TRIM28 TRIP12 TTN TUBA1B TUBB TUBB4B U2AF2 UBA52 UBB UBC UBTF UPF1 UQCC1 UQCRC1 UQCRC2 UQCRFS1 USP10 VAPA VAPB VCP VDAC1 VDAC2 VDAC3 VIM VPS13C WDR43 XRCC1 XRCC5 XRCC6 YBX1 YBX3 YME1L1 ZC3HAV1 ZNF66
Column: mmc2.xlsx-ADP-ribosylated_interactome-Unnamed_1

Genes (86): ADAR ATAD3A ATP5F1A CHD4 CKAP5 CLTC CPSF1 CUX1 DDX17 DDX21 DDX3X DDX56 DHX30 DHX9 DNMT1 GTPBP4 H1-4 HEATR1 HK1 HNRNPA2B1 HNRNPM HNRNPR HNRNPU HSPA5 IARS1 KIF14 KIF4A KPNB1 LIG3 LMNA LMNB1 LMNB2 LRPPRC MATR3 MDC1 MKI67 MYBBP1A NOL11 NONO NOP2 NOP56 NOP58 NUCLEOLIN NUMA1 NUP205 NUP210 PARP1 PBRM1 PDCD11 PELP1 PNN POLR2A PRKDC PRPF8 RIF1 SAFB SF3A1 SF3B1 SF3B2 SF3B3 SFPQ SLC25A13 SMARCA4 SMARCA5 SMARCC1 SMC1A SMC3 SNRNP200 SPTAN1 SPTBN1 SRSF6 SUPT16H SUPT6H SYNCRIP TIMELESS TMPO TOP1 TOP2A TOP2B TPR UTP20 VIM XRCC1 XRCC5 XRCC6 ZNF326
Column: mmc2.xlsx-ADP-ribosylated_interactome-Unnamed_2

Genes (158): APTX ARL1 ATP5F1A ATP5F1B ATP5F1C ATP5F1D ATP5MG ATP5PB ATP5PD ATXN2L BANF1 CANX CAPRIN1 DDX1 DDX21 DDX3X DDX5 DHX36 DHX9 ELAVL1 EWSR1 FMR1 FUS FXR1 FXR2 G3BP1 G3BP2 H1-2 H2AX H2BC11 H3-3A H4C16 HK1 HNRNPA2B1 HNRNPAB HNRNPC HNRNPK HNRNPM HNRNPU IGF2BP1 IGF2BP3 ILF2 ILF3 IMMT IQGAP1 LARP1 LIG3 LMNA MATR3 MOV10 MTOR MYH9 NMNAT1 NNT NONO NPM1 NUCLEOLIN NUFIP2 PABPC1 PABPC4 PARP1 PARP2 PHB1 PHB2 PRKDC PRRC2C PURA PURB RICTOR RPL10 RPL10A RPL11 RPL12 RPL13 RPL13A RPL14 RPL15 RPL18 RPL18A RPL19 RPL21 RPL23 RPL23A RPL24 RPL26 RPL27 RPL27A RPL28 RPL3 RPL30 RPL31 RPL35 RPL35A RPL4 RPL5 RPL6 RPL7 RPL7A RPL8 RPL9 RPLP0 RPLP1 RPLP2 RPS10 RPS11 RPS12 RPS13 RPS14 RPS15A RPS16 RPS17 RPS18 RPS19 RPS2 RPS20 RPS23 RPS24 RPS25 RPS26 RPS27A RPS3 RPS3A RPS4X RPS5 RPS6 RPS7 RPS8 RPS9 RPSA SERBP1 SFPQ SFXN1 SFXN3 SLC25A11 SLC25A13 SLC25A3 SLC25A5 SLC25A6 SRP14 SSBP1 SSRP1 SUPT16H SYNCRIP TAF15 TMPO TOMM22 TOMM40 TOP2A UPF1 VDAC1 VDAC2 VDAC3 XRCC1 XRCC5 XRCC6 YBX1 YBX3 ZC3HAV1
Column: mmc2.xlsx-ADP-ribosylated_interactome-Unnamed_3

Genes (230): ACP1 ALYREF AMOTL2 ARCN1 ARMCX3 BANF1 BCAP31 BCLAF1 BEND7 BUD23 CALM1 CBFB CBX3 CDCA5 CDK2 CDKN1A CDKN2AIP CEBPB CETN2 CGGBP1 CHD1L CHD2 CIRBP CMC1 CPSF1 CPSF2 CPSF3 CPSF4 CRIPT CROCC CSE1L CSNK2B CSRP1 DEK DIMT1 DTX2 EIF6 ELAVL1 ENC1 ERBIN ERH EWSR1 EXD2 FBL FHL1 FIP1L1 FUS G3BP2 GAPDH GTF2I H1-0 H1-2 H2AC11 H2AX H2AZ1 H2BC11 H2BC12 H3-7 H3C15 H4C14 HMG20A HMGA1 HMGB1 HMGB2 HMOX1 HNRNPA0 HNRNPA1 HNRNPA2B1 HNRNPA3 HNRNPC HNRNPD HNRNPR HNRNPU HNRNPUL1 HOXB9 HOXC8 IGF2BP2 ILF2 IMPDH2 JRKL KHDRBS1 KLF13 KLF16 KPNA4 KRT18 LASP1 LIG3 MAFF MAZ MECP2 MGST3 MITD1 MPG MRPL49 MRPS26 MSH2 MSH6 MYH9 MYL12B MYL3 MYL6 NACC1 NEFM NFIC NIFK NMD3 NONO NOP56 NOP58 NPM1 NTPCR NUSAP1 NXT1 P4HA1 P4HB PABPN1 PARP1 PARP12 PARP8 PCNA PHF14 PIP4P1 PIP5K1A PNKP POLDIP3 POLR2E POLR2H POLR3B POP1 PPM1G PPP1CA PRRC2A PRRC2C PSPC1 RAC1 RAI14 RALA RBBP4 RBM27 RBM3 RBM33 RBM6 RBM7 RBMX RCHY1 RFC1 RFC3 RFC4 RPA1 RPA2 RPL13A RPL15 RPL18 RPL35 RPL7A RPL8 RPS11 RPS4X RRP7A RUNX1 SAFB SAP18 SCD5 SFN SFPQ SLC25A1 SLTM SMNDC1 SMU1 SNRNP70 SNRPA SNRPB SNRPD1 SNRPD2 SP3 SPANXB1 SPDYA SRSF1 SRSF10 SRSF7 SSRP1 STAU1 SUPT16H SYMPK TAF15 TCF20 TEAD3 TEAD4 TFAM TFE3 THRAP3 THYN1 TOMM20 TOP1 TOP2A TPM1 TPM3 TPM4 TRA2B TRIP12 TRMT112 TRPM4 UBB UBTF UHRF1 USP7 UTP15 VCP WDR33 WTAP XPC XRCC1 XRCC5 XRCC6 YLPM1 YY1 ZBTB10 ZBTB7A ZC3H14 ZNF281 ZNF316 ZNF384 ZNF512 ZNF579 ZNF593 ZNF638 ZNF697 ZNF740 ZNF787 ZNRD2
Column: mmc2.xlsx-ADP-ribosylated_interactome-Unnamed_4

Genes (349): A2M ABAT ACSL5 ACTA2 ACTB ACTBL2 ADAM10 AHCTF1 AHCY AHDC1 ALDOC ALKBH5 ALX4 ALYREF APEX1 APLF APTX BAZ1B BAZ2A BCL2L14 BCLAF1 BHLHA15 BLTP3A BLZF1 BPTF BRIX1 CADPS CASC3 CBLL1 CBX1 CBX2 CBX4 CCDC137 CCDC59 CCNT1 CCT8 CDCA2 CDCA5 CEBPG CECR2 CENPC CFL1 CHD1 CHD1L CHD2 CHD4 CHD6 CHD7 CHD9 CHERP CIRBP CLTC CTCF DAG1 DCLRE1A DDX18 DDX21 DDX23 DDX24 DDX39A DDX5 DDX50 DHX15 DHX57 DHX9 DIDO1 DKC1 DLX1 DLX2 DLX6 DNAJC9 DNTTIP2 DPF2 DYRK1A EBNA1BP2 ELF2 EME1 ERH ETV4 EWSR1 FBL FEN1 FIP1L1 FLYWCH1 FOXC1 FOXJ3 FOXP1 FUS FYTTD1 GAPDH GAR1 GATA2 GATA6 GBX2 GNAQ GNL2 GSR GTF2I H2AX H2BC21 HASPIN HIC2 HLTF HMGA1 HMGA2 HMGB1 HMGB2 HMGB3 HMGN1 HNRNPA0 HNRNPAB HNRNPC HNRNPD HNRNPK HNRNPL HNRNPR HNRNPU HNRNPUL1 HNRNPUL2 HOXA10 HOXA11 HOXA9 HOXB6 HOXB7 HOXD13 HOXD8 HP1BP3 HSP90AA1 HSPA14 HSPA5 HSPB1 HSPD1 IDI1 ILF3 IMPDH2 JUND KHDRBS1 KIF22 KLF12 KLF3 KLF4 KRT1 KRT10 KRT71 KRT9 KYAT3 LCOR LDHB LEF1 LEO1 LIG1 LIG3 LLPH MACROH2A1 MACROH2A2 MAFF MAFK MAZ MBD1 MCM4 MECOM MECP2 MKI67 MNX1 MPG MPHOSPH8 MSH6 MT2A MYH10 MYNN NACC1 NCAPH NFIC NFIL3 NONO NOP58 NSD1 NSD2 NUCKS1 NUCLEOLIN NUMA1 NUSAP1 NXF1 PABPN1 PARP1 PATZ1 PBX1 PBX3 PCF11 PCLAF PCNA PDCD5 PDGFB PDS5A PHC2 PHF14 PHF6 PHKB PHLDA1 PLAGL2 POLDIP3 POLR1A POLR2A POP1 POU2F1 PPHLN1 PPP1R10 PRDM15 PRICKLE3 PRP4K PRPF40A PRR12 PRRC2A PRRC2B PRRC2C PRRX2 PRSS3 PSIP1 RAD21 RAI1 RBM15 RBM27 RBM28 RBM33 RBMX RBMXL2 RCC2 RECQL RFC1 RNF114 RNF2 RPL18A RPL24 RPL27A RPL8 RPS19BP1 RPS8 RRS1 RUNX1 RUNX3 RUSC2 RYR1 SACK1H SAFB2 SALL1 SCAF11 SEMG2 SERPINC1 SET SF3A2 SFPQ SKP1 SLC25A43 SLC30A5 SLC30A7 SLTM SMARCA5 SMC1A SMC3 SMC4 SMC6 SMCHD1 SMNDC1 SNPH SNRNP70 SOX4 SOX9 SP3 SPTY2D1 SRBD1 SSRP1 SUB1 SUPT16H SUPT5H SUPT6H SYNCRIP TAF15 TAF2 TCF20 TCF7L2 TDP1 TDRD3 TEAD1 TFAP4 TGIF1 THOC2 THRAP3 TIMELESS TM9SF4 TOP1 TOP2A TOP2B TRIP12 TSLIG3A TTR TUBA1C TXN UBC UBE2V2 UBTF UHRF1 UPF3B USP34 VEZF1 VIRMA WDR33 WDR46 WIZ XPC XRCC1 XRCC6 YBX1 YBX3 YLPM1 YTHDC1 YWHAG YWHAQ YY1 ZBTB10 ZBTB33 ZBTB41 ZC3H13 ZC3H14 ZC3H3 ZCCHC7 ZIC2 ZIC3 ZKSCAN5 ZNF106 ZNF146 ZNF148 ZNF174 ZNF24 ZNF281 ZNF362 ZNF384 ZNF48 ZNF512 ZNF579 ZNF587 ZNF594 ZNF638 ZNF646 ZNF740 ZNF749 ZNF768 ZNF770 ZNF800 ZNRD2
Column: mmc2.xlsx-known_ADP-ribosylated_proteome-Zhang_2013_PARGkd

Genes (27): AHDC1 ALYREF APLF BLZF1 CASC3 CHD1L DNTTIP2 EWSR1 FYTTD1 HNRNPU KYAT3 LIG3 MACROH2A1 MACROH2A2 MECP2 PARP1 PCNA POLDIP3 RAB3GAP1 RCC2 SRBD1 SYNCRIP TAF15 TIMELESS TOP1 UBC ZNF280C
Column: mmc2.xlsx-known_ADP-ribosylated_proteome-Zhang_2013_no_PARGkd

Genes (19): CCL19 DIS3 DNAH7 EIF1 HNRNPA1 HNRNPU LRRC36 NAPSA P4HB PARD3B PDSS2 PIK3C2G PLCB4 SARNP SRSF2 UHRF1 VSIG10L YY1 ZMYND8
Column: mmc2.xlsx-known_ADP-ribosylated_proteome-Daniels_2014_human_no_PARGkd

Genes (46): ACVR1 AFF4 APLF AURKA BMX C16orf78 CCL19 CCL5 CCNT1 CDK2 CDK5 CDK7 CLK3 CXCL12 DAPK1 DAPK3 EFS EPHA2 EPHB3 FER FGF12 FGFR1 FSAF1 GIP GSK3A GSK3B IKBKE IL21 IL4 KIT MARK2 MARK4 MELK NEK6 NR1I3 NTRK1 NXN PDGFB PLK1 PRR16 PRUNE1 ROBO3 SCEL SYT1 TOP1 WDR5
Column: mmc3.xlsx-source_data-Feijs_PARP10
Caption: PARPs are distinct, suggesting that each PARP exhibits unique substrate specificity (Figure 5 ; **Table S3**)  Table S3. PARP Specific SubstratesSourced data used to generate the Euler diagrams showing PARP-1, PARP-2, PARP-10, and PARP-14 specific substrates in Figure 5

Genes (82): ABL1 ABL2 AFF4 AKNAD1 APEX2 APLF ASXL1 BMX C19orf53 CCNT1 CDK1 CENPB CFAP20 CHLSN CHUK CLIP4 CLK3 CSF1R DCLK2 DCX DDX54 EGFR EIF1 EPHB4 FAM114A2 FES FGF12 FGFR1 FLT3 FSAF1 GTSF1 H1-0 HMCES HMGN1 IKBKB ING5 INSRR IRF3 IRS1 JHY KIT LMCD1 MAPK3 MARK2 MARK4 NCBP3 NRBF2 NSD2 NSRP1 NTMT1 PAK3 PBK PDGFB PHF7 PKN2 PLK1 PPID RET ROBO3 RPAP3 SASH3 SCEL SCYL1 SENP2 SIK2 SRPK2 STAC STK25 SYT1 TARBP2 TFPT TOP1 TPT1 TSSC4 TTK TWF1 UBE2O UBXN6 VDR WDR5 WEE1 ZAP70
Column: mmc3.xlsx-source_data-Feijs_PARP14

Genes (46): AGO1 ANKS6 APLF CCDC107 CCDC33 CD58 CDCA7 CERT1 CHRDL1 COXFA4 CTNNB1 DDX20 DFFB DIDO1 DIPK1A ERC1 FAM168B FHIP2A FKBP3 GNAQ GRAMD1C HABP2 HAUS6 HMGN2 IFNA16 IL21 ING5 KDELR2 LDAF1 MYO1D NCALD OR4D6 PPP4R4 PRICKLE2 PRSS21 PTMS RTN3 STAC SYNJ2 TM2D2 TMEM59 TPK1 UTP15 VPS37C ZHX2 ZNF747
Column: mmc3.xlsx-source_data-Troiani_PARP2

Paper: PMC4486045
